Paper: PMC10325973
Source: Rummagene, which extracts columns of genes from supplementary tables. Genes are given as human symbols even where the study used another organism, and not in the table's order.

Column: 41598_2023_37505_MOESM2_ESM.xlsx-Table_S2-1_Tumor-Unnamed_2
Caption: counterparts are known somatic mutations in human cancers, and considered them somatic mutations (Table **S2**)  Supplementary Table S2
Genes (63): ABL1, ALK, ARID1A, ATM, ATRX, BCL2, BCL6, BRAF, BRCA1, BRCA2, BTK, CDK4, CDK6, CREBBP, EGFR, ERBB2, FAT1, FBXW7, FGFR1, FGFR3, FLT1, FLT3, HDAC1, HIF1A, IDH1, IDH2, JAK1, JAK2, JAK3, KDR, KIT, KMT2C, KMT2D, KRAS, MET, MIEN1, MTOR, NF1, NOTCH1, NRAS, NTRK1, NTRK2, NTRK3, PARP1, PDGFRA, PDGFRB, PIK3CA, PTEN, PTPRD, PTPRT, RAF1, RB1, RET, ROS1, RTP2, SETD2, SMARCA4, STAT3, TERT, TP53, VEGFA, VEGFB, VEGFC

Column: 41598_2023_37505_MOESM2_ESM.xlsx-Table_S2-2_Normal_Samples-Unnamed_1
Caption: counterparts are known somatic mutations in human cancers, and considered them somatic mutations (Table **S2**)  Supplementary Table S2
Genes (49): ABL1, ALK, ARID1A, ATM, ATRX, BCL6, BRAF, BRCA1, BRCA2, CDK6, CREBBP, EGFR, ERBB2, FAT1, FGFR1, FLT1, FLT3, HIF1A, IDH1, IDH2, JAK1, JAK2, JAK3, KDR, KIT, KMT2C, KMT2D, MET, MTOR, NF1, NOTCH1, NTRK1, NTRK2, NTRK3, PARP1, PDGFRA, PDGFRB, PTEN, PTPRD, PTPRT, RAF1, RB1, RET, ROS1, RTP2, SETD2, SMARCA4, TERT, VEGFA

Column: 41598_2023_37505_MOESM4_ESM.xlsx-Table_S4-1_TumorSuperType_Gene-Unnamed_1; 41598_2023_37505_MOESM4_ESM.xlsx-Table_S4-2_TumorType_Gene-Unnamed_1
Caption: indicates that canine cancer mutations were tumor type dependent, but largely breed independent (Table **S4**)  Supplementary Table S4
Genes (29): ALK, ARID1A, ATM, ATRX, BRAF, BRCA2, CREBBP, ERBB2, FAT1, FBXW7, KIT, KMT2C, KMT2D, KRAS, NF1, NOTCH1, NRAS, NTRK1, PIK3CA, PTEN, PTPRD, PTPRT, RB1, RET, ROS1, SETD2, SMARCA4, TERT, TP53

Column: 41598_2023_37505_MOESM4_ESM.xlsx-Table_S4-3_Breed_Gene-Unnamed_2
Caption: indicates that canine cancer mutations were tumor type dependent, but largely breed independent (Table **S4**)  Supplementary Table S4
Genes (12): ARID1A, BRAF, ERBB2, KMT2C, KMT2D, NRAS, NTRK1, PIK3CA, RET, SETD2, TERT, TP53
